Paper: PMC12470019
Gene lists read by software from the paper's tables and supplementary files (Rummagene). Names were converted to human gene symbols, whatever the organism studied; row order is not kept.

Column: ijms-26-08760.nxml-Table_1-Gene
Genes (16): TRPC6, WT1, ACTN4, CRB2, EMP2, COQ8B, NPHS1, MYO1E, INF2, APOL1, ANLN, CD2AP, PAX2, PTPRU, NPHS2, ARHGDIA
